Paper: PMC6230403
Gene lists read by software from the paper's tables and supplementary files (Rummagene). Names were converted to human gene symbols, whatever the organism studied; row order is not kept.

Column: 2613821.f1.docx-0-Unnamed_0
Caption: Table S: real-time PCR primers. The table shows the primers used for real-time PCR analysis in this study; GAPDH was used as an internal control  Click here for additional data file
Genes (6): GAPDH, SCX, TNMD, RUNX2, SOX9, PTK2
